Paper: PMC2753601
Source: Rummagene, which extracts columns of genes from supplementary tables. Genes are given as human symbols even where the study used another organism, and not in the table's order.

Column: v1.xml-Table_2-Unnamed_5
Genes (36): ALOX5AP, CA9, COL1A1, COL2A1, COPS6, CRABP2, CYB5R2, DPP4, ELF3, EPHB4, FGF1, FNDC3A, GBE1, HMMR, HSD17B6, IGF2, IGFBP3, IMPACT, LTB, MGP, MYLK, NAP1L3, NDC80, PIM1, PTK2, RIOK3, SERPINF1, SERPINI1, SPINT1, STAT1, STEAP1, TFF1, TFF3, TFPI, TSPAN8, UBE2V2
